Source: Rummagene, which extracts columns of genes from supplementary tables. Genes are given as human symbols even where the study used another organism, and not in the table's order.

Genes (5): EGFR, FGFR1, ERBB2, TFRC, GAPDH
Column: ol-15-06-8206.nxml--Gene
Caption: sec and 60°C for 10 sec, for 40 cycles. Primer sequences are included in **Table I**  Primers used for the quantitative polymerase chain reaction detection of TFRC, GAPDH, FGFR1, HER1 and HER2TFRCGAPDHFGFR1HER1HER2

Paper: PMC5950032
